Gene lists read by software from the paper's tables and supplementary files (Rummagene). Names were converted to human gene symbols, whatever the organism studied; row order is not kept.

Genes (13): IQGAP1 MET LRRK2 GATA3 TAF1 APC PIK3R1 CDC5L HIF1A RBBP9 HSP90AA1 MAPK6 HNRNPA1
Column: fmolb-09-800888.nxml--Gene
Caption: and nuclease-free water 7 μl. The primers used for this process are listed in **Table 1**  Sequences of RT-PCR primersHSP90AA1CDC5LLRRK2APCHNRNPA1IQGAP1METPIK3R1MAPK6HIF1AGATA3TAF1RBBP9

Paper: PMC8811199
